Paper: PMC12084360
Source: Rummagene, which extracts columns of genes from supplementary tables. Genes are given as human symbols even where the study used another organism, and not in the table's order.

Column: 41598_2025_Article_1516.nxml-Table_5-Function
Genes (8): ATP5PF F10 F2 F3 F5 F7 F8 F9
